Paper: PMC3091643
Source: Rummagene, which extracts columns of genes from supplementary tables. Genes are given as human symbols even where the study used another organism, and not in the table's order.

Column: 1471-2164-11-446.nxml--Name
Caption: filtered according to the criteria of a decrease ≥ 30% (2-0.5) or increase ≥ **1**  The ten most up-regulated and ten most down-regulated genes in the WAT of FSP27-null miceTen most upregulated genesCOX8BELOVL3NDG2CIDEACOX7A1CA1PDK4CCRN4LNAP1L59530008L14RIKTen most downregulated genesPRTN3RPGRIGL-V1MESTEAR11Tsr2NAP1L3MS4A6DSFRP5TOP2A
Genes (13): PRTN3, RPGR, TOP2A, NAP1L3, ELOVL3, MEST, SFRP5, CA1, CIDEA, PDK4, NOCT, COX7A1, NAP1L5

Column: 1471-2164-11-446-S3.XLS-Sheet1-Unnamed_1
Caption: including 15 members of the collagen family in particular, were significantly down-regulated (Additional file **3**)  Additional file 3Significantly down-regulated pathways in the WAT of Fsp27-null mice. Genes are grouped according to their function and listed in alphabetical order under each heading. The last number represents the total number of genes in one gene set. The middle number represents the number of genes with an altered expression pattern (criteria designated as a fold-change between wildtype and Fsp27 -/- mice of more than ± 1.41). The first number represents the number of upregulated or downregulated genes in that gene set  Click here for file
Genes (67): COL6A3, FN1, BMP4, TGFB1I1, ACVR1B, COL6A2, LAMA2, BMP1, JUP, COL3A1, LAMB2, TGFB3, C1S, ACVRL1, THBD, LAMC1, BAMBI, GDF10, COL14A1, MARCKSL1, TIMP3, SMAD1, TNFAIP1, COL6A1, ITGB2, COL4A1, THBS2, COL4A5, THBS1, COL5A3, MMP14, ICAM1, TIMP1, COL1A1, BMPR1A, TNFSF12, MMP7, LRP2, C2, MMP16, SMAD4, COL18A1, ITGA2B, ITGB5, TIMP2, ITGA5, ITGA6, COL1A2, C6, MMP19, TGFBR2, ITGAV, C1QA, LRP1, COL16A1, TGFB1, C1QB, TGFBR1, TGFBI, COL4A2, COL5A2, THBS3, CRIM1, TIMP4, C1R, ITGBL1, TNFRSF1B

Column: 1471-2164-11-446-S3.XLS-Sheet2-NAME
Genes (79): ITGA5, COL16A1, ICAM1, TNFRSF1B, TGFB1, COL5A2, LRP1, MMP14, TNFAIP8, LAMA2, TGFB3, TNFRSF12A, TGFBR1, GDF10, COL5A1, COL1A1, ICAM2, TIMP1, ITGB1BP1, PKIA, COL4A5, BAMBI, SMAD4, COL6A1, MMP2, ITGB1, ITGB5, PKIG, THBD, ITGB2, BMPR1A, EIF6, THBS3, ITGA2B, LRPAP1, TGFBI, CRIM1, LAMC1, JUP, TGFBR2, BMP1, COL5A3, ACVR1, MARCKS, COL3A1, FN1, ADRB3, TIMP3, PSMG2, MARCKSL1, MMP16, ACVR1B, COL18A1, TGFB1I1, ITGAV, COL4A1, TIMP4, GNAS, ITGBL1, ITGAX, COL4A2, ACVRL1, THBS2, ITGA6, PRKACA, BMP4, MMP19, LRP2, TNFAIP1, ACVR2A, LAMB2, MMP7, COL14A1, COL1A2, SMAD1, TNFRSF1A, TGFBR3, TIMP2, COL6A2

Column: 1471-2164-11-446-S3.XLS-Sheet3-NAME; 1471-2164-11-446-S3.XLS-Sheet3-GENE_SYMBOL; 1471-2164-11-446-S3.XLS-Sheet3-NAME_1
Genes (73): LRP2, MMP2, ITGB1, MMP7, ACVR2A, COL4A5, MMP16, SMAD1, COL18A1, COL4A2, TGFB1I1, TGFBR1, PSMG2, ITGAV, TGFBR2, LAMB2, ITGA2B, JUP, TGFBR3, ITGB5, TIMP3, ITGA5, ITGAX, SMAD4, COL5A2, ICAM2, COL5A3, THBD, ACVR1, COL1A1, COL6A1, COL6A2, COL5A1, CRIM1, ACVR1B, TGFBI, THBS2, TIMP1, TGFB3, MMP14, ITGB1BP1, COL14A1, BAMBI, TNFAIP8, TNFRSF1B, ITGA6, COL1A2, TNFRSF12A, LAMC1, TNFRSF1A, COL3A1, ACVRL1, MARCKS, TGFB1, TIMP4, BMP1, LRPAP1, TIMP2, BMP4, BMPR1A, LAMA2, LRP1, TNFAIP1, FN1, ITGB2, GDF10, MMP19, COL16A1, COL4A1, EIF6, ICAM1, THBS3, ITGBL1

Column: 1471-2164-11-446-S1.XLS-Sheet1-
Caption: strikingly, the expression of many proteins that localize to mitochondria were significantly up-regulated (Figures **1**)  Additional file 1Significantly upregulated pathways in Fsp27-deficient WAT. Genes are grouped according to their function and listed in the alphabetical order under each heading. The last number represents the total genes in one gene set. The middle is the changed (criteria is designated as fold change between wildtype and Fsp27 -/- mice is more than ± 1.41) gene number,  Click here for file
Genes (247): COX5A, RPN2, MRPS18A, TIMM44, BID, PPCS, TIMM17A, SHMT2, PFKL, CASP2, IVD, COX6B1, COX6A1, OAT, IDH3G, PDK2, LGALS3, IDH3A, NDUFA1, DUT, ACADS, PMVK, SUPV3L1, NDUFB9, NDUFS2, MRPS34, MRPS12, TXN2, ALDH2, ATP5PB, MTX2, UQCRFS1, TIMM9, CTH, PECR, TPI1, NNT, PANK1, COX5B, CYCS, GATB, PDK4, HADHA, PSMB3, BNIP3L, TXNRD2, GLUL, TOMM40, DECR1, SDHD, UQCRC2, CYC1, COX7C, GCDH, MRPL4, TOMM70, MTCH2, BCKDHA, NDUFA3, TIMM23, ATPAF2, ACAT1, AMACR, HMGCR, CS, HMBS, MDH2, HMGCS1, TIMM13, MPST, HADHB, HK1, SUCLG1, POLRMT, MRPL28, MRPL49, NDUFA8, MRPS18B, MRPL41, NDUFS8, ATP5ME, DLD, MRPS2, ME2, NDUFA9, ATP5PO, COX15, COX4I1, SDHA, PDHB, ATP5F1A, PSMB5, COXFA4, MRPL46, CA1, MRPS11, EHHADH, GLUD1, CAD, TNFAIP1, NDUFA5, UQCRH, TIMM22, SLC25A17, NDUFS4, AK2, BCKDHB, ACSL5, ACO2, LONP1, NSDHL, NDUFA6, MRPS31, MRPL12, AIFM1, CA2, UCP3, SLC1A3, SLC25A3, SNCA, NDUFAB1, SUCLA2, MRPL18, MRPL48, CYBA, HCCS, ETFB, LDHA, NDUFV2, ETFA, UROD, SLC25A11, ATP5MF, NDUFA10, IMMT, MSMO1, GOT2, DPYD, SOD2, NDUFS7, LDHB, DLAT, DHODH, PSMA1, NDUFB10, MRPL16, SLC25A20, ENPP3, UQCRB, UCP2, NDUFC1, ACAA2, TIMM8B, SLC25A4, PCCB, ATP5F1B, ATP5MC3, MRPL3, PCK2, NDUFB4, UQCR11, SDHC, IDH3B, HSPD1, OGDH, NDUFS3, PTPRA, ECI2, SLC25A10, ALDOA, MRPS17, NDUFS6, NDUFA12, CAT, NDUFB8, COQ7, MRPS35, PSMB7, ALAS1, PCCA, CRAT, NDUFS1, ETFDH, CYP2E1, UQCRC1, MRPL15, LSS, ASNS, ATP5MG, COX17, BAX, TST, AFG3L2, COX7A1, PRDX3, ABAT, ACADM, PSMB1, NDUFB6, SDHB, PMPCB, NDUFB2, MRPL39, NDUFB3, COASY, ECI1, NDUFV1, MDH1, CPT2, NDUFB7, MRPL2, ABCB8, SLC25A5, PKM, ATP5IF1, ACADVL, ATP5F1C, ATP5PF, TOMM34, C1QBP, ALDH4A1, TIMM10, DLST, ACADSB, ACADL, CYBB, BCAT2, MRPS16, ECHS1, NDUFS5, CYP27A1, PDK3, MRPL44, SCP2, TFB2M, ATP5F1D, MRPL22, COX6C, TUFM, MRPL20, SLC25A22, COX7A2, NDUFB5, ATP5F1E, HSPE1, GLYAT, ACSL1
